Paper: PMC4456718
Source: Rummagene, which extracts columns of genes from supplementary tables. Genes are given as human symbols even where the study used another organism, and not in the table's order.

Column: 12876_2015_Article_295.nxml--IHC_staining
Caption: Immunohistochemical staining showed that BCL**2**  Immunohistochemical staining of BCL2L1 in LST- and Ip-adenomaLST positive/negativeTNFRSF25AKT1BCL2L1MTA2ERBB2
Genes (5): ERBB2, AKT1, MTA2, TNFRSF25, BCL2L1
